Paper: PMC10293211 (part 1 of 5)
Source: Rummagene, which extracts columns of genes from supplementary tables. Genes are given as human symbols even where the study used another organism, and not in the table's order.

Column: 41598_2023_37606_MOESM7_ESM.xlsx-Black-geneSymbol
Caption: Supplementary Information 7
Genes (246): COMMD8, LSM3, NSMCE2, TMEM256, SNRPD2, ZCCHC17, ITGB3BP, GEN1, CBX3, RPA3, SGTA, COMMD6, NKAPD1, RPL17, ATF7, MRPL47, COX6C, MRPS21, GEMIN6, RPS7, ZBTB45, NDUFB1, TMEM126A, RGS4, CDKN3, NDUFAF8, ATP5ME, PRMT2IP, MRPS14, PARPBP, CKS2, RPL9, PDE4A, HAT1, DNAJC19, PTPN18, ATP5PO, HAUS1, TOMM7, NDUFA1, ZFTRAF1, RPL41, SUPT4H1, RPL21, HMGB1, RNF7, CBFA2T3, UBL5, UQCR11, MRPS28, MRPS18C, SNRPG, TOMM5, TAX1BP1, ATL2, ATP5PF, SUPT5H, RENBP, MRPL22, TIMM8B, ANKRD13C, FANCB, ZNF672, ARHGDIA, EMC6, FAM110A, MRPL15, RPS10, FAU, DCTN1, ARHGAP1, NDUFAF7, COX7A2L, DCTN6, POTEI, ENY2, RPL22L1, RWDD1, RPS27L, SARNP, IAH1, KIF20B, NACC1, ANXA1, COX7A2, RPS15A, ZNHIT3, CKS1B, MRPL50, LRP2, COX6A1, CDK1, RPL26, ATP5MG, COXFA4, ATP5F1C, RPL30, CD52, GTF2H5, PFDN4, NDUFS5, NDUFA6, TXNDC9, RPL34, CHCHD1, MCTS1, HINT1, NDUFS4, UFM1, UQCRH, BIRC2, H2AZ1, EVI5L, KIAA1143, ATP5MK, OGFR, COX16, RPS24, NSD1, MKKS, TPRKB, MRPS22, ARCN1, ZFPM1, RPL35A, PET100, SUB1, DPY30, PSMA4, PDCD10, POTEM, ASNSD1, CEP55, TMEM106C, COPS2, CASP3, SMIM30, DBI, LSM1, SPCS3, LPAR6, ATP5IF1, COX7C, TRAPPC2B, SUPT6H, F8A2, CSTA, RPL11, TIMD4, CFL1, COX7B, RPL31, PACS1, POLR2K, FERRY3, RSL24D1, RPL35, TRAPPC9, PSMA6, RPS18, TMEM245, DVL3, LYRM2, ALG10B, PNPLA8, MISFA, NUF2, PRKACB, SLX4, VPS26A, SGO2, SREK1, MRPL13, DEPDC1, DYNLT3, MRPS33, EAF2, COMMD3, TMCO1, PRPF4, SH3KBP1, IP6K1, HMMR, CMIP, POLE4, TCEAL1, SCYL1, MRPL32, SLIRP, DENND4A, IFT20, NDUFB2, ANAPC10, RIDA, TMA7, CMC2, NDUFA2, RPL26L1, MBNL1, ATP5MJ, GALNT1, MADD, CASP2, DOK1, VBP1, RPL7, VPS29, PTRHD1, ERH, PFDN5, TMEM14B, PSMA2, KGD4, MCEE, PTRH2, RAP2A, HGS, RBM42, NUCB2, RPS3A, RPS17, SPINK2, NUDT2, ZFAND1, RPL39, STK40, NDUFA5, CENPE, ATP5MF, EEF1E1, SLC35A1, NAA38, TEX30, F8A1, MAP1S, ZC3H18, ATP5MGL, CENPQ, UQCRQ, ATP6AP1, UBE2T, RPL27, HSPA14, MYL6, PHF5A, MRPL36

Column: 41598_2023_37606_MOESM7_ESM.xlsx-Blue-geneSymbol
Caption: Supplementary Information 7
Genes (1811): MTO1, SENP7, NOLC1, SQLE, ATR, ZNF436, GPR65, PAICS, HNRNPK, PAN2, ANAPC16, BCORL1, SMN1, STRN4, LCORL, ENTPD1, UFL1, ZNF83, ZNF226, ZNF17, SMS, ARID2, ZNF879, TAF4, CPOX, WDR11, SLC25A24, ZNF561, DOP1A, PTPRO, DOCK8, ZNF23, SARAF, DYNLRB1, SUCLA2, EXOSC3, ARF4, POP5, SLC19A2, GBE1, SYPL1, METAP2, ANKRA2, ATXN7L3B, POGLUT1, MRRF, IL23A, MSH2, FRA10AC1, TRAF5, GASK1B, SCCPDH, ITCH, SSBP1, RTF1, TM7SF3, TFB2M, EBNA1BP2, CCDC159, ZSCAN26, TTC13, PRPF39, MRPL35, ZNF195, SLC20A1, TRAM1, HNRNPA0, TRIM68, SUPT7L, MRPL18, MPHOSPH6, CCDC146, ABCB7, CSNK1G2, PCID2, SLC26A2, NEK3, MRPL48, ZNF670, HDHD2, PDP1, MTX2, TBCE, SPIN1, FNTA, ZNF480, TSPYL4, ATG4C, HAUS8, COA4, LZIC, PFDN1, ZNF836, SSR1, PRKAA1, ZNF780B, PRKAB2, RBBP7, MEF2B, ZDHHC5, ATXN7, BTF3L4, HDAC2, RAB37, FBXO25, GHITM, RAD50, PPP1CC, NPM1, MBTPS1, CAPRIN2, WASHC3, AIMP1, ANGEL2, MAGOH, JMY, BBS12, CAPN2, CSF2RA, CUZD1, GOLT1B, AGO1, KLHL9, MGME1, COG3, MRPS6, PAIP2, NOTCH2NLA, ANKRD49, TMEM263, TMEM107, RAB3D, IMPACT, PIK3R1, TAPT1, OGT, ZNF461, UBP1, KPNA3, KCTD12, UBR7, SIRT1, FDX1, WWP1, TMX3, ZNF283, ABHD15, POLR2B, TRUB1, GOPC, ZNF277, PSMG1, COPS4, POLI, TBC1D23, STK26, MIMS1, BTG3, ZNF550, SNRPB2, HLTF, CRLS1, REPS1, LACTB2, ELP4, TIMM9, CCDC117, TMEM177, ZNF780A, TRAK1, ERLEC1, RPAP2, NBPF9, GZMA, THAP2, IFT54, ZNF678, SNRPE, KPNA5, NOPCHAP1, MTF2, SNX1, SLC25A14, CCDC59, NPIPB3, NFYB, NETO2, CEBPD, AK3, PDCD2, ZNF10, MFSD6, SLC22A5, SLAMF9, MPHOSPH10, HILPDA, SSH2, SMIM10L1, HACD3, DNAJC10, TRA2B, TATDN3, NR1D2, ZNF84, WRN, HSP90AA1, CTLA4, ZNF354B, SLAIN2, GPR18, RARS2, MALT1, ZNF746, SENP6, MAK16, ASB18, PET117, ARF6, SRSF6, DUSP9, TIMM17A, METAP1, CYTH3, ZNF654, TRIM59, GTPBP10, L3MBTL3, WDR7, LEMD3, FASTKD1, TC2N, TBC1D3L, CCDC149, NXT1, RGPD5, KLF2, ZZZ3, LIMA1, CHCHD3, ITGA5, ZNF571, THSD1, PUM1, WDR43, NOL11, DROSHA, MRPL3, PDCD6IP, NBEAL1, C2CD5, GRIN2A, NLK, METTL3, NOL8, HSDL1, ZBED8L, KLHL20, METTL18, CASD1, MRS2, GNPNAT1, NEK1, ZNF345, PHF6, ZNF184, STT3B, CORO1C, SMC4, PTGER4, STARD7, TINAGL1, USP24, GAK, KRT78, NPAT, SACK1H, FAM133B, TIGD7, MTREX, SFR1, PHC3, MRPS7, SCARB2, RPRD1A, ZNF248, EIF5A2, SLC5A3, FBXW7, PLIN3, PDCD4, SPRTN, USP53, MRPS25, BDP1, PNRC2, MAP9, NCAPD3, G3BP2, CWC27, USP39, ZNF724, SEC11A, FAM43A, ANKRD46, CNDP2, FBXO4, C4orf46, HEG1, RETREG1, ZBTB11, GRAMD1C, RHOU, PDCD5, MBNL2, GPN1, BRCC3, EXOSC8, TSPYL5, CILK1, ISOC1, ZNF175, RBSN, SET, DMAC1, NEFL, KIF5C, TMTC3, CRTAM, HENMT1, NMD3, PERP, TOMM70, WASHC5, ACAD10, CENPC, SPEG, AGPS, ACSL5, RPAP3, WDR41, SOCS4, AUH, LIN37, ZNF558, IL15, EID2, DDX21, SNRPF, ATP5MC3, RALGAPA1, ZNF141, WDR89, SP4, KATNAL1, HNRNPUL1, EPS15L1, FBXO28, VAMP2, TPCN2, RABEP1, HSPD1, GLS, PCYOX1, NAT1, AP1AR, C6orf62, SLC35D2, FAM216A, BCL2, ACAT1, EIF2S1, P4HA1, RINT1, SINHCAF, DTD2, PHF3, YARS2, ABHD6, NYNRIN, STAMBP, LGALS2, PTER, RABGGTB, PRDX1, EIF4A2, PCNA, ZBTB1, USP14, MAPKAP1, KLF3, UQCRB, ALG13, NUP35, KALRN, KATNA1, HNRNPDL, TGS1, PLPP6, MOAP1, MAP3K7, BABAM2, ARHGAP19, NPHP4, ARMCX2, CASP7, RIMOC1, ZNF124, MMS22L, PRCC, GNG2, CLNS1A, ALG11, EEF1AKMT2, LDLRAD4, HELZ, ZNF624, GSKIP, ATAD2B, UNG, PLEKHA1, AEBP2, ICE1, PLEC, COA6, ZNF805, ABCE1, POTEF, ZNF736, UTP18, ARMCX5, MLLT3, ANKIB1, C2orf81, C8orf76, ENPP4, HERC1, SFPQ, SDAD1, GPRIN3, PTPN2, KRR1, PLEKHA3, SNX18, COIL, DNAJC8, NUP54, NARS1, SGPP1, OAT, PRIMPOL, MBTD1, BACH2, C6orf120, SPIN4, GINS3, PDCD2L, DCUN1D5, PTPN4, LSM8, TXNL1, DDX1, AMD1, CARF, SBDS, SKA2, PRKCI, ATF4, RTN4IP1, RCN2, FRS2, MED21, CPAP, PIGX, RRS1, SOCS2, ACTR6, FASTKD5, FAM76B, MAPK6, CD69, RRAS2, ADH5, NUBPL, ZPR1, YPEL2, ATP1B1, PLEKHM1, GSTM5, RBBP4, MANEA, NSUN2, TRMT13, ANAPC4, POLH, LCMT2, SUZ12, SDHB, ATP1B3, SERBP1, RAP1GDS1, ORC5, XCR1, ZNF22, ATOSA, CAP1, AKAP7, DNAJC9, POLR3F, ACBD3, CD47, ATXN1L, CGGBP1, AGPAT5, NDUFAF6, DPY19L4, SOCS5, SERF1A, SLC39A14, TRIM13, NEMP1, HIGD1A, DNAJC2, LRP8, NIFK, ZFP62, WARS2, DDX10, GPR180, NEMF, RARS1, DSTN, SRSF2, POLR1B, TARBP1, PRPF40A, FAT3, MRFAP1L1, ZNF831, RO60, ZSWIM7, ZBED4, SH3YL1, HSF2, MCCC1, DYNLT2B, BLTP3A, NAPEPLD, KNTC1, EFR3A, TDG, RNMT, NRIP1, CSTF2T, NBPF12, SRFBP1, RDH14, UBR3, ATAD2, PNN, ACAT2, TRIT1, LIPT2, RPF1, LNPEP, DYNC1I2, RLIG1, MIS12, PSAT1, AP4E1, STYX, GPHN, SSB, UBTD2, MTMR12, PCNP, CIAO1, RPP30, RFK, ZNF600, EP400, RPP40, PPP6R3, AMMECR1L, DPM1, RBIS, GTF2F2, SLBP, POLR3K, MED7, CIPC, MATR3, PGRMC1, TOGARAM1, ATMIN, NEK9, NUP160, SCFD1, TRAPPC10, ANKRD36, DHX36, KRTAP10-11, KBTBD3, MYSM1, KANSL2, MTR, KLHL42, SRP72, TMEM42, PLAG1, DBT, TP53TG3, CGRRF1, PIGM, BIRC3, PDE3B, PATE3, DDX6, ZFAND3, BCL7A, MOCS2, SMARCC1, MAML3, KLF10, AK6, ARPP19, MBLAC2, THUMPD1, SUCO, EIF2AK3, HACE1, BCAS2, NGDN, CCT2, EIF5B, MEFV, ZC3H14, ITGA4, TBC1D3B, YRDC, CNOT6, ZNF706, ZBTB33, WDR75, GPR161, CCND2, MRPL30, MIGA1, PEX13, DHX15, CHCHD4, PIGP, PDE12, EAF1, SS18L1, DCAF16, PSMA3, PSMD7, PDK4, DCAF17, HNRNPR, NKTR, PUM3, ZNF180, CCDC166, SNAPIN, GPR152, NUP88, TBL1X, VPS50, NDFIP1, HPF1, DONSON, KLHL7, TRMU, C5, PIGA, CENPU, NBPF11, PACC1, BCAP29, HECTD1, CCDC7, RRAGA, GRPEL2, MED15, EIF5, LIPT1, METTL25, CIAO2A, TAF11, RRP15, THG1L, SMARCAD1, ATG4B, C18orf54, MACIR, EED, BTBD1, DIMT1, PHTF2, RFX1, FANCM, PSMD9, PHKB, EIF1AX, IRF8, FOXJ3, PAIP1, KRTAP5-11, NUDT21, DCAF4, RBM8A, DENND11, DTYMK, PRPF38A, PCGF6, RWDD3, OXSR1, KNOP1, DENND6A, DCK, ATP8A1, XPO4, NKRF, ACYP1, UMOD, TMED2, PEX3, WEE1, XPA, WDR35, ZNF613, N4BP2, ZC3H15, ATF1, ITGAV, KCNAB2, SEC63, TMEM161B, NAA30, CTRB2, SEC16A, UBE2Q2, NDUFAB1, NDC80, ESCO1, CHIC1, PJA1, MNAT1, ZBTB5, POLR3E, PIK3R5, DNAJC5, RIOK2, CBFB, PGGT1B, UQCC6, NOC3L, ZNF25, ABT1, ARMC9, VSIG1, YY1, RFX7, SCAF8, TOMM20, RBM17, BORCS7, FXR1, WDHD1, ITGA6, YTHDC2, ZBTB14, UGGT1, PTGR3, AKAP11, CCNH, GNA11, ARV1, ZNF302, FAABTP, DCTD, POLG2, ITPR1, ZNF799, SYNCRIP, CRYZ, BCLAF1, GLYR1, SLC22A14, SRRM1, SRP14, KDSR, UBE2I, TMEM65, MORN2, DDX46, WHAMM, ZNF92, ZNF91, SHPRH, NIPSNAP2, TATDN1, ZFP69, CMC1, PLCL1, IER3IP1, AMZ2, ZNF664, FGL2, ZNF830, SMIM26, ZNF644, TMT1A, CCDC25, ZMPSTE24, GNPAT, LRR1, TMEM38B, TBC1D10B, PAPSS1, CEBPG, ARL5A, GTPBP4, PANX1, ZNF540, NAA20, BORA, YES1, GORAB, NSA2, NUS1, CTPS1, MAGOHB, SEMA6B, LYSET, SNX14, ADD3, BOD1, STK39, CYP2U1, GTF2A2, ATG5, TMEM200C, KRTAP5-5, UBA2, LYPLAL1, C5orf24, NOM1, PHOSPHO2, TMED10, IBTK, LANCL1, MECP2, ZNF33B, MORF4L1, COG6, TDP1, ZNF14, SPATA32, AP5M1, ZNF519, MAP3K1, ESYT2, ADCY7, RAB1B, IPO5, EIF4E, HELQ, AVEN, IL7, CYP4F8, SCAI, STRAP, CSNK2A2, DDX47, CCNJ, KLHDC1, ZNF268, PDHB, MED14, C10orf88, DLAT, RBBP8, ZNF493, P2RX7, REV3L, TPD52, SLC25A13, FBXW11, IGIP, RB1, MOSMO, ACKR3, ADO, BTLA, METTL15, NEK6, POC5, ZNF740, PLRG1, FAM76A, HPRT1, GTF2E1, INIP, TRAPPC13, TLR7, SYNC, ZNF529, MICOS10, LETMD1, ACADSB, ENOX2, FAM3C, PHETA1, ABRACL, PIK3C2A, SLAIN1, DAP3, HNRNPC, ZNF518B, NEDD1, G2E3, JUN, OBP2B, ISCA2, ZC3H6, ZCRB1, CENPS, CLK4, KHDRBS1, SGK1, TMEM250, DUSP12, RADX, TIA1, LRPPRC, POLR3GL, ZNF595, RSRC1, INTS13, ELAC1, COX14, KTN1, CRBN, LMBRD2, NECAP2, BLOC1S3, DZIP3, CEP44, CEP290, CR2, PRKRA, PIGF, ZNF700, ZFP1, ABRAXAS1, CALY, ADD1, PDE8A, MAP2K1, MIS18BP1, ANGEL1, SLC4A7, RECQL, ARFGEF2, ILF3, DDX5, FAM149B1, CLN5, THAP1, NUDT9, SERP1, MED30, FOXP1, BEND4, VPS36, COBLL1, TTC27, PPWD1, MLXIP, RFC1, ZNF146, WAPL, TOP2B, CUL2, LZTFL1, RNF139, CYBB, ZNF655, ZNF181, RAP2B, CDKN2AIP, ACADM, TAF1D, FUT8, JADE1, PPP1R9B, JRKL, DESI2, ABHD17B, TBC1D1, TM9SF3, API5, RYK, ANKRD11, EFCAB7, NET1, CD226, ZNF227, HEXB, MGAT4A, SMIM19, LARP4, PRELID3B, GMPS, PPA1, RFC4, HSPA4, HMGCS1, ATP10D, NDUFAF5, OARD1, RIF1, CYTH1, CLDND1, IRF2BP2, MYBL1, ZNF621, GARRE1, TMEM242, FOXO1, ZNF614, CENPH, NFE2L3, RSRC2, GTF3A, FMO5, ZNF555, CEP152, OTUD6B, LSM6, COPS5, AP1S2, SCOC, ZNF121, SRSF3, SLC20A2, BMI1, MGAT2, HSPA9, B3GLCT, KIFBP, QSER1, RPS6KA5, TSR1, AZIN1, CAPRIN1, AMY1C, PTBP2, CCNE2, ARHGAP12, ANXA7, ZXDB, PROSER1, CEL, SMYD4, EMG1, CHD9, IGLON5, GFM2, IPO7, TM2D1, CEP192, GTF2H3, BAG2, TMEM106B, ZFYVE16, NKAP, ZNF718, ANKRD28, FEM1B, SUPT20H, EZH2, PRP4K, TOX, ZNF721, TFE3, ASPM, ZNF485, MC1R, GNL2, CCDC77, RPA2, SPEM2, ZWILCH, SLC30A5, TMED5, BCDIN3D, EIF3M, NIPA2, ZMYM4, CASS4, OCRL, HMGXB4, OSCAR, DMXL1, ECHDC1, AKT3, ZNF525, UBA6, GATAD1, RHNO1, PPP6C, TRIM32, IKZF2, PANK3, RBM12, ZNF26, HSPE1, ZNF615, VPS13C, DDX42, IP6K2, CCDC91, SERTAD2, HNRNPH1, DLG4, PIGK, SAYSD1, ETAA1, NAE1, PSTK, FSAF1, CCDC34, RAP1B, SMC3, CTSO, TLNRD1, TMX1, TP53RK, MRPS23, IQCB1, ZNF260, BTAF1, ALG5, SMARCE1, ANKAR, TRAPPC2, TMEM68, APIP, CCDC14, LRIG2, LSG1, GATB, RABGAP1L, ETFDH, MLH1, SNRNP27, RCHY1, LARP7, SNX2, WDR45B, TTL, RPF2, DCLRE1A, RNF6, HNRNPD, SP9, GLOD4, BMAL1, KDM2A, CSNK1G3, CEP20, SMC2, IPO8, CALM2, DHX29, GTF3C6, HDHD5, NBPF8, GLCCI1, ZNF790, OSGEPL1, NCBP2, AGBL4, MYORG, PPP1R35, SRP9, CCT6A, PRNP, PDSS2, CD28, INSIG1, GCOM1, PDIK1L, NR2C2, PREPL, FNBP4, BRD1, TFF2, ZBTB9, AQP5, DNAJC24, MRPL40, UFSP2, NARS2, MRPL1, TFEB, TMEM267, ZCCHC10, C10orf53, GNRH1, DKC1, AKAP17A, AP3M2, ZBTB24, PPP4R3B, CMTR2, KRIT1, PABIR2, QTRT2, SLFN11, DNM2, PPIP5K2, CCDC18, HDAC9, UTP15, ALG2, ERAP1, EID2B, NEK4, TASOR, AKAP8, ARL6IP6, ARTN, NCK1, PEX7, GNL3, ZSCAN9, PPP2R5E, SLC39A8, ITGB1BP1, PFDN2, GDAP1, GPR171, CHML, SRPRB, ZW10, URB2, SGK3, SMAD2, RAD1, ZNF30, FAM120C, ZNF134, SHLD3, PALS1, CCDC88A, C8G, CDC42SE2, ZFP30, BPTF, SKIC3, ANP32E, NCEH1, MRPL51, PKIA, ZNF333, MIB1, EML4, FKBP3, GSPT2, PPIG, NOP58, ZNF570, DLGAP4, PCM1, LRRC37A2, RPRD1B, GMNN, MCPH1, MTDH, GSK3B, SNX4, BZW1, SEL1L3, MTERF2, HCFC2, MRPS31, RECK, CSE1L, MFAP3, TMF1, THOC2, VRK1, MRPS35, GPRASP1, DOCK10, GCNT1, VEGFA, TXNDC16, UCHL5, MAPKAPK5, ZNF253, RAN, SETD9, CCSAP, SMIM13, NAA15, MMD, AADACL3, UQCRFS1, EIF2B1, NUP37, GRID2, ESR1, FAM162A, FTSJ1, OXSM, CSTF1, BRIX1, SAV1, ZBTB41, NPTN, UFC1, EEA1, METTL5, ZNF765, TIGD2, ZRANB2, EXOC3, GCC2, RAB22A, SKIC8, RCAN1, PEX12, SMYD2, KCTD6, FBXO21, DMTF1, CPNE8, HAUS2, SETDB2, MEX3C, BIRC6, METTL4, UQCRC2, POLR1F, GNPDA2, APPBP2, CNN2, FASTKD3, MTNAP1, FANCL, ALCAM, DNAJB9, UBE2V2, SLC25A25, PRMT6, ZNF816, FANCF, PARL, TTC14, BNIP1, ZNF518A, THUMPD2, GPD1L, BMPR1A, ZNF439, CCDC82, MTIF3, PKD2, TRMT10C, MEF2C, KIF15, ZHX1, NDUFA8, RRM1, PUS7, LNPK, DRD4, ALKBH3, PHF10, TRAPPC4, PDCL, OXR1, USP37, TSPAN14, THAP12, INTS7, TMEM178B, PYROXD1, BEX2, SKI, ABR, OBI1, LTAP1, FAM169A, CBR4, ZMAT1, BPNT2, SLTM, SLC9B1, UVRAG, CD83, AK2, PDK3, RPL36A, BAG4, NCCRP1, PRKCA, ZNF322, SNW1, SPDYE5, CDC37L1, DNAAF9, ZNF239, ARL2BP, ZC3H4, CUL5, CA13, TSC22D2, ZNF791, TAS2R60, ZCCHC8, SLC6A6, NHLRC3, SIPA1L1, GABPA, SRD5A1, RBM34, DDX20, MBP, ENOPH1, NOP16, ZNF189, BLOC1S4, MDC1, FBXO22, ZFAND5, ARL6IP5, RCN1, PSMB1, CCL16, SLFN13, RNF34, PPP1R8, TMEM18, AKIRIN2, ACVR1C, SEM1, PPIL4, TSPAN3, SELENON, DNAJC15, DNTTIP2, RIC8B, TMTC4, CREBL2, SMAD3, CEP76, ERCC6L2, LARP1B, SEC23IP, FBXO5, PSMA1, DARS1, KIF16B, CXCR4, ADSL, WDR3, CTDP1, SLC38A9, METTL21A, TMEM50B, ACTL6A, REEP5, GTPBP8, MAGEH1, VDAC3, TIAM1, ICOS, SLC25A36, MRPL39, LRRC58, RTRAF, KLHL24, TBL1Y, FLRT1, CLEC2D, PDE4DIP, ZNF256, NKAIN4, TMA16, CDC16, PSEN1, SACS, ZNF12, DBF4, CMSS1, NGLY1, ATG2B, UTP3, ZNF93, TMEM170B, RP9, CDCA4, CEBPZ, YWHAG, NIPSNAP3A, ZNF449, SMPDL3A, RBM41, CCHCR1, MBD2, PCMTD2, TWF1, ATAD1, GFPT1, ZNF766, USO1, UBE2N, CNOT7, GMFB, KCTD9, ZNF738, USF2, PSMC6, U2SURP, TCF20, AGGF1, ZNF793, IFT43, SS18L2, UPRT, ZCCHC4, TBCA, ARHGAP32, PLD1, RFC5, RNF19A, FLCN, TSPYL1, HERPUD1, CD2AP, DPH5, FGFRL1, ZNF347, SLC25A32, IARS2, OCIAD1, TRIAP1, PRKD3, TMPO, SPCS2, CNOT6L, MIX23, HSPA13, EIF2A, TERT, ASB16, ZNF77, TBC1D22A, DNAJC21, EBAG9, NAA50, SLC25A12, CTDSPL2, CASP8AP2, FAIM, AP3S1, NIPA1, ATP5PB, LDHB, CCAR1, SGCB, COX20, TSN, TMEM128, PIBF1, ARMCX1, ZNF710, NAA16, SP7, LRRC40, LTV1, ZNF383, ZNF729, TAF8, ARMC1, ILRUN, CFAP36, MAGT1, PAK1IP1, CDK6, GPATCH11, ODR4, UBA5, USP16, CETN3, ARL14EP, ALG6, KLF11, ZNF845, TAF9B, TRMT6, CREBZF, USP1, DNMT3A, B4GALT1, YEATS4, PPIL3, ZNF138, ZMYM1, SLC30A9, TYW3, RBM25, MRPL42, DIPK2A, ZBED5, KIF3A, ANKRD34B, PURA, PBRM1, RPUSD4, SRSF8, CKAP2, TSLIG3A, ERMARD, YAE1, INTS10, PWWP2A, MORC4, PDK1, TASOR2, VAMP4, TGDS, MPP7, GLRX3, LUC7L2, BLOC1S6, MDH1, UBE3A, ZNF658, NOTCH2NLB, CWF19L2, KRTAP10-1, SAMD12, CCDC90B, ANKRD40, DDX18, FAM174A, HTATSF1, LDHAL6A, TENT4A, MYC, ARMC10, ZNF484, MSANTD4, PRR23D1, MICU2, CYCS, DYNC2I1, DENND4C, ACTBL2, NIF3L1, DLK1, ZNF583, PPIL1, ZNF675, ZNF429, NAPG, CERS6, PRIM1, SLC25A46, KLHDC2, SLC13A4, WDR36, MTRES1, ZFAND6, STMN1, CDC26, ESF1, RALA, CAAP1, NUP107, UMPS, WDR77, TIMMDC1, STX5, SAR1B, RNASEH2B, MS4A1, COPS8, RASGRP1, SPIRE1, ZNF37A, C9orf153, WASL, ARHGAP5, UBN2, RAB12, TCAIM, WDR12, HEXIM1, SNAPC5, CEP57, AGL, SREK1IP1, AMY1B, ANKRD26, CYLD, OSTC, RELCH, CASK, CMPK1, PRMT9, MYO5A, KIFAP3, MIER3, CCT4, MED4, KPNA2, TAF9, ADPRM, NUP155, ATP6V1E2, DYRK2, ZNF594, APBB2, DIPK1A, ZBTB35, EPRS1, DOK3, UBE2D2, BAG5, MED17, ZNF354A, KLRB1, SPAG7, RASGRP3, XYLT1, KLHL3, TIAL1, EXT2, BANK1, PIK3CD, MZT1, YIPF4, FUT4, IREB2, C2orf69, UGDH, PTS, DLGAP5, PTPRK, OXCT1, TMED9, EVI5, LSM5, CNNM4, GRIPAP1, ZNF727, DTWD1, PCGF5, HBS1L, NUDCD2, TIMM21, DCAF13, TIMCC, TRMT10A, EIF3J, TMEM181, ELOC, CEP295, IGBP1, ANKRD37, GLIPR1, ZNF546, IFT46, GLT8D1, COMMD10, TRIM33, TTF2, SRSF7, ANO6, MS4A7, PHAX, SOAT1, PSMD14, RBM45, ARIH2, OTUD4, CTNND1, PLA2G4A, LACTBL1, FAM114A2, SMC6, TMEM168, LEPROTL1, GOLPH3L, RPL36AL, AASDHPPT, TCEAL8, PM20D2, C1orf174, CADM1, KBTBD6, ZFP82, CCP110

Column: 41598_2023_37606_MOESM7_ESM.xlsx-Brown-geneSymbol
Caption: Supplementary Information 7
Genes (808): ZNF75A, BUB3, PLXNA1, IMP4, NDUFS8, IKZF3, ANKS6, FAAH2, ECHDC2, ZNF331, TECR, CD6, KLRD1, DUS3L, MRNIP, THAP7, TARS2, TRIM28, MRM1, SDHA, KAT2A, SNRPC, LCK, GPR174, GTF3C2, LEO1, GCN1, BCS1L, ENOSF1, GADD45A, MRPL23, NDUFB9, CHD3, BCL9L, NUCLEOLIN, CHCHD10, CDK4, NHP2, KCNA3, ZNF837, TRMT10B, MRPL37, TIMM50, ZNF48, ST6GALNAC3, ZFP64, RCC2, SIDT1, SIN3B, GNGT2, DDX56, EEF2KMT, NPRL2, ABI3, PLSCR3, SF3B3, PEMT, ZNRD2, MRPS5, FASLG, BAHD1, DNAJA3, EEIG1, FAN1, HAPLN3, THEMIS, C8orf82, METTL16, MPV17L2, TRAF1, OXNAD1, YJU2, ZNF275, PRAG1, AIP, SUMF2, AARS2, PAFAH1B3, GIMAP1, MEI1, RSAD1, CCL4, TMEM161A, ZNF444, TESK1, ANXA6, HLCS, LY9, NAGPA, ANKS3, TNPO2, UBASH3A, MSTO1, ICAM2, POLR3H, URGCP, B3GALT6, MTHFD1, CCL28, PTPRCAP, KLRC4, RPUSD2, TMUB1, ITGB7, DNAAF5, RHEBL1, PI16, RING1, ZMYM3, PBX4, CCR7, RAB11FIP3, SRP68, HABP4, RNF4, CD320, VEGFB, IARS1, DDX27, GSS, GZMM, BCKDHB, CD5, GEMIN4, DENND2D, ZNF234, IL7R, EOMES, WDR54, ADGRG1, NUP210, KRI1, ZNF786, SARM1, PRF1, CACNA2D2, TSR2, PAOX, DPP7, ITPR3, URI1, KLF12, SCAMP3, CSKMT, RHOH, GIPC1, PDRG1, TMC6, GPR68, JMJD7, CD3G, FBXO31, RPTOR, AMIGO1, PNPLA7, ZNF212, GIMAP5, DAZAP1, FDXR, GTPBP3, POLG, PRDM5, SACK1G, KLC2, PIGO, NTHL1, GZMB, GZMK, CFAP97, ALG1, FASTK, ZNF783, EDF1, ANKRD16, TMEM147, DHX37, MRPL41, PARP15, TRADD, CD180, FCMR, NAGLU, PRPF19, TMC8, ZNF575, ABCF3, GOT2, BIN1, GSDMB, SLC22A4, NPIPB12, CLSTN1, TAMM41, BAZ1B, BNIP3, FAR2, CARMIL2, KCNJ14, IL1R2, NDRG2, THAP4, CREB3, PVRIG, APRT, ARHGEF19, ZDHHC14, NDUFA12, DDX19A, TYW1, FAM174C, COLQ, UTP4, EXOSC10, RBFA, TULP4, MRPS2, ALG3, P3H4, NSDHL, NBPF15, NOP56, COMMD4, FANCG, DVL1, POLR3A, IL1R1, SDR39U1, KLRK1, DYNC1H1, IL32, MUTYH, NAXE, TRIM54, SRM, ATG101, PCED1B, TIMM10B, TMEM138, BFSP1, PRKCQ, PYHIN1, MRPL4, TTC16, RBM19, PRPF31, TRIM61, TOMM34, ATP5MC2, SPCS1, RNF157, NOP2, NOG, ZAP70, NOB1, POP1, YJU2B, THEM6, GPATCH4, IVD, DCPS, FAAP100, MTRFR, PRMT1, SNX17, IL27RA, BOP1, PGAP3, STK25, RFX2, RFTN1, BCAT2, CD74, SSBP4, HIVEP3, PPIL2, NICN1, HIRIP3, SMARCB1, THOC1, BLNK, RXYLT1, ZNF593, ANXA3, TMEM203, GNPTAB, MRPS11, MRPS9, KRTCAP2, SNU13, C1orf35, CEP170B, SAMD10, SIGMAR1, PTMA, TMEM134, TRIO, UQCC1, GNAQ, FAM86B2, RRP1B, LONP1, ZNF689, KAT14, EFTUD2, TMEM204, TP53I13, HAUS5, CCT7, IL10RA, ITFG2, EIF2B3, TTC3, POMGNT1, TTC39C, RTL10, MEAF6, CD40LG, TRAP1, LTBP3, RRP9, TBX21, NUP85, DPH2, EXOSC5, AAR2, CD7, SEC24C, MMP23B, NKG7, EGFL8, RAB11FIP5, TIGIT, PUS1, CSTF2, ALMS1, RRP36, METTL13, TUFM, TTC5, FASTKD4, DHX30, UBXN1, DDB2, SLC41A1, COG1, HCST, SLC17A9, ACY1, CFAP298, EEF1AKMT4, METTL1, SFI1, DMAP1, CDK5RAP1, PPIE, APBA2, GRWD1, SLC25A23, FYN, ZNF696, MRPS18B, PAAF1, PIDD1, PARP1, SAE1, MCM3AP, HACL2, ISOC2, RPP25L, LEF1, CACTIN, DHODH, CDK2AP2, FBXO32, B3GAT1, GPS1, IL21R, TRIM46, CLPP, SAMM50, ZGPAT, ACD, PFKP, PWWP3A, INTS9, SBK1, RANGAP1, SAMD3, HIC2, ATP10A, SEPHS1, GIMAP7, RPUSD3, LIM2, NOL10, RORA, MAP3K14, RPS6KB2, GRAP, TRIM65, TGFBR3, CNPY2, WDR74, TSHZ1, RRP8, TMEM116, ZNF598, TRUB2, BCL11B, PMVK, MRPL2, C11orf24, YIF1A, CDK16, ZNF500, GATD3, REXO4, ATAD3B, SLC33A2, AGFG2, RUSF1, SH2D3A, PPP2R2B, ZDHHC24, MRPL16, OSBPL5, FBXL15, CHST12, FARS2, LRRC56, ADA, EVL, MEN1, EIF3A, SYTL2, MIF, NUP62, CCDC102A, RORC, AIMP2, SHOX2, COG2, TASP1, ZNF512B, DDX28, LAS1L, DSC2, POLRMT, S1PR2, HDAC1, RANGRF, DDX55, CCDC88C, SMARCAL1, SH2D1B, C1orf159, KLHL25, ACTL10, NDUFB4, ATP5MC1, XYLT2, ARHGEF9, ALKBH4, NMT2, YDJC, LPXN, SLC35F2, ANKRD52, MTA2, PIK3IP1, NELL2, SLX9, SHMT2, PLEKHG4, TUBGCP6, PEX14, EIF2B5, GZMH, PLXNA3, THOP1, HMOX2, JAKMIP2, SPON2, LIG1, MRPL12, SKAP1, TARBP2, LUC7L, CD8B2, TELO2, PELP1, CALR, JMJD4, SLAMF1, DIS3L2, ALKBH8, CIB1, PDCD7, IDI1, RIMBP3, VARS2, AMER1, CLTA, COPS6, PDCD1, DPP4, TCTN3, P2RY8, TGFBRAP1, DRG2, MRPL10, ALDH16A1, ATIC, RPL28, INTS11, NDUFV1, APOBEC3C, TMEM214, ZMIZ2, ASCL2, RNF125, TNFRSF25, SARS2, ECHS1, ANTKMT, HRAS, GORASP2, GRB10, RELL2, FCSK, GART, COA3, CAMK4, EXOG, ANO9, SYNJ2BP, TXK, TMX2, NCAPH2, LRRC20, TEDC1, MTFP1, FBXL16, RASA3, PHF19, PYGO2, GPA33, MRPL49, SURF2, DNPEP, ZBTB25, IFFO2, AGK, RABEP2, GAR1, IDH2, INPP5E, CA4, KLHL17, THEM4, ZBTB40, METTL2B, ABCF1, RPN2, METTL17, GSTP1, CALHM2, IGSF8, FLT3LG, ANKRD39, TMEM160, ITPRIPL1, SETD1A, SELENOM, PHPT1, ZC3HC1, ANAPC5, TMEM109, NDUFB11, CYP20A1, DOLK, ATP5F1A, RBM4B, CPSF4, DUS1L, ADAMTS10, MON1A, GCSAM, TCEA2, DNAJC11, CD96, ZNF563, ELAC2, NDUFS7, CSNK1E, S1PR5, ODF2, MDH2, TCF7, NOL9, NTMT1, TANGO6, MED9, DDOST, ABCF2, PSMD8, FGFBP2, PAXX, MCM3, FAM78A, MRPS34, XRCC6, KLRG1, C12orf42, CD8B, MAL, CLIC3, CEP95, TRIM47, ACOT1, ACAD9, ST6GALNAC6, ABHD14A, NCDN, PPRC1, MMS19, C1orf21, NDUFS6, FAM241B, PXMP4, PTGDR, HMGXB3, CD3E, TAF1C, PEBP1, RUNX3, DNMT1, KLHDC4, ZC3H12D, C3orf18, OSBPL3, ZNHIT6, ARPC5L, CPLANE1, CMKLR1, FBXO41, NAT9, KRABD3, SNAPC2, NMUR1, RCAN3, STAT4, TMEM25, COMTD1, ARL4C, SSR4, FH, PTCD1, GABPB2, USP11, ARFGAP2, CRY2, RNASEH2A, FCRL6, RPUSD1, DNAI2, MRM3, OSBPL7, MRPL55, ERI3, MRPS26, IL11RA, ECI2, LAG3, NIPAL3, EIF3G, LYAR, SNRPA1, USP36, ULK3, CDC25B, SHISAL2A, TRPV2, ATAD3A, LAX1, UBAP1L, CHTF18, EPHX2, TRIB2, NR2C2AP, PLPP1, PSMA5, HYPK, HSD17B8, SH2D2A, FKBP14, SMPD4, CCDC107, EIPR1, TTC38, BPHL, RGS3, TAMALIN, DGCR6L, LLGL2, P4HTM, NELFCD, CAD, JAGN1, TXLNA, DNAJC30, CDPF1, RNASEH2C, RFXAP, IGSF9B, CCDC12, CHMP4A, TMEM209, CCT8, TLE5, IFFO1, VARS1, SSRP1, WBP11, ETS1, HSD17B10, PLEKHF1, GNLY, IL2RB, USP5, IMP3, HGH1, MBOAT2, RNF113A, CDKAL1, MRPS30, FKBP2, PABPN1, CCDC120, CTSW, FDPS, GIMAP6, HSPBP1, NOP14, ENTPD6, LDOC1, WDR6, ITK, POLR2I, PCNX2, PACSIN1, PUF60, PLEKHB1, YPEL1, PTGES2, TTLL1, MAN1C1, LARS1, MAP4K1, IGF1R, MTERF4, LARS2, RIOX1, GNB1L, PRKCH, CX3CR1, BANF1, STING1, ZNF133, FN3KRP, TRMT2A, SRSF11, PEX39, CTNNBL1, RUVBL2, LBH, SEC31B, SLC39A13, TRAF2, GATA3, HARS1, ANAPC1, ALKBH2, CIAPIN1, TRABD2A, COQ10A, TLE2, MTA1, FAM24B, INO80E, POMT1, RNF220, ABHD5, LAGE3, ZBTB4, CBLB, GNPTG, SLAMF6, DDX39A, OVCA2, U2AF2, PREB, TRPT1, PHB1, NPIPA1, FARSA, REX1BD, ZNF573

Column: 41598_2023_37606_MOESM7_ESM.xlsx-Cyan-geneSymbol
Caption: Supplementary Information 7
Genes (102): RELA, ZMAT5, SRMS, GRB2, SELPLG, NFKB2, ZYX, LILRA6, THEMIS2, ITPKC, FMNL1, PGD, ACSS2, SKIC2, RPS6KA1, RGS14, CHMP2A, WAS, LRRC25, ARHGEF11, GALK1, RHOG, NCSTN, GPR108, TIMP2, RASGRP4, PYDC1, SCAF1, ALAS1, NCKAP1L, SHKBP1, MARK2, TM9SF1, MYO1F, GAB2, CSK, GPSM3, SIPA1, RIN3, RBM23, PDLIM7, S100A11, LRP10, GCC1, GMIP, LILRA2, CD300C, TSC22D4, CTSD, PILRA, ARHGAP30, VAV1, EFHD2, SPI1, ZC3H3, ZNF341, ATXN7L3, PLAUR, SH2B2, ARMC7, WHR1, RAB5C, MIDN, PTPN6, ARAP1, APOBR, NCF1, LTBR, DEDD2, UBN1, IL17RA, MOB3A, HLX, LILRA4, DOCK2, SMARCD2, TOM1, INAFM1, RNF167, LSP1, MYO9B, OS9, SNX27, TGFB1, EHD1, POMGNT1, HSPA1A, MAP3K11, BIN2, GNB2, PAF1, PLEKHO2, SLC15A3, FERMT3, GALNS, EHBP1L1, CYBA, CSNK1D, TNFRSF1B, LTB4R, RHBDD2, NIT1

Column: 41598_2023_37606_MOESM7_ESM.xlsx-Green-geneSymbol
Caption: Supplementary Information 7
Genes (387): IRAG1, KCNJ15, APMAP, AREL1, DISC1, ZSWIM4, USP6, OSBPL9, MTX1, WDFY3, SIGLEC5, CEP295NL, POU5F1, MORC3, WIPF2, PTTG1IP, ALPL, PLIN4, FUT7, SNX10, TECPR2, SIGLEC9, UPP1, SLC45A4, IL10RB, SIRPG, GNG5, ATF6, DDAH2, B4GALT5, ABL2, UPF2, REPS2, ASH1L, PACSIN2, FHIP2A, STX11, FRAT1, MAPK14, C19orf38, ZC3H12A, CXCL2, TOMM40L, CD177, RHOT1, DHRS13, MLLT1, IRF1, GK, CYTH4, CEACAM3, EIF4E3, SLC26A8, HCK, PARP8, ACSL1, RNF24, OSTM1, MYD88, LYN, MBOAT7, IFNAR1, CSGALNACT2, RASSF2, JAK3, NLRC5, MTF1, JPT1, KIAA0825, TAPBP, LAMP2, MKNK1, GPR27, MMP25, POLR3C, YIPF1, FAM177A1, TNFAIP6, CBL, NUDT1, RBM47, ICAM1, TMEM230, LRG1, CSRNP1, MACROD2, ZBTB37, FPR2, PABPC1L, SCARF1, H1-6, JUNB, SLC25A44, TMEM185B, PFKFB4, ING1, ASPH, ANTXR2, ADGRG3, CSF2RB, HAUS4, TREML2, ITPRIP, RBPJ, FFAR2, RAB20, MGAM2, PPP1R14B, HERPUD2, FCGR2A, SECTM1, ARSB, CUL4A, TXNRD1, PATL1, CCNJL, KDM6B, KLF7, TBC1D8, APBB1IP, KMT5A, EDEM2, LRFN1, IL4R, CREB5, NF1, PRR13, RNF169, MXD3, CST7, TNFRSF10C, SERPINB1, AVL9, GK3, C3orf62, HRH2, CR1, SNX20, IRAK3, CD53, OSTF1, CYBC1, MXD1, C5AR1, FCGR1A, TMEM120A, KDM4B, CAPNS2, AFF4, TRPM6, RNF19B, BASP1, NAIP, IL13RA1, SMN1, CDK5RAP2, ZNF667, SPATC1, STAT5A, GALNT14, AGTRAP, PXK, CACNA1E, SLC16A3, CR1L, PCYT1A, KREMEN1, SEMA4A, SLC66A3, NCF4, PRPS1, NBEAL2, ZBTB7B, SLC2A14, CD55, ROM1, PSTPIP2, TRIM21, TNFSF14, MCEMP1, LMTK2, CFAP58, CCDC71L, FCGR2C, CYSTM1, SOD2, SAMSN1, RASSF3, PRKCD, CDKL5, TLN1, MGAM, AFF1, P2RY13, TMEM165, SDCBP, DYNC1LI2, ARL8A, CTNNB1, C5AR2, ZCWPW1, ELL, CXCR1, DUSP18, PPP1R21, FNIP1, EBLN2, COQ10B, SEPHS2, H3C1, FPR1, YWHAZ, IL6R, ITGAX, LILRA5, PNPLA1, LITAF, KIAA0040, RBBP5, TLE3, TLR8, KLHL6, RAB2A, JAML, STOML2, NOA1, NFYA, PTBP3, ERLIN1, LCP2, IL1RN, PREX1, MTMR3, KMT2E, TRIM25, DOCK5, SIRPB1, USP4, RALGAPA2, ITSN2, CEACAM4, FNDC3B, SIPA1L2, AGER, DENND10, CSF3R, CFLAR, NCOA2, TMEM91, ETV6, CD82, SOCS3, SPAG9, TNFSF10, BEST1, ST3GAL2, TNFRSF19, ANKRD22, TLR5, MCTP2, HELB, SELL, THOC5, RAB24, GYG1, LIMK2, CAB39, RAB43, LIN7A, STK3, C1RL, HSPA6, PFKFB3, SLC2A3, CES3, PLXNC1, FAM53C, CLASP1, RNF130, IL27, VPS8, TDRD9, CDH26, NRBF2, VTI1A, PPP1R18, SBNO2, FOSL2, BTK, ZSWIM6, WAC, RTN3, APAF1, DYSF, FBXO11, ROPN1L, GRAMD1A, TMEM140, ECE1, ARHGAP26, AP5B1, LACTB, DNAJC13, LILRB3, AGFG1, QKI, ZFP36, SLC9A8, H3-4, TNFSF13B, CSAD, TSSK4, STAT3, TET3, RBCK1, PIK3AP1, SNX11, C6orf47, ASAP1, EXT1, REL, FCAR, GPR42, UBE2D1, NT5C2, PARP4, MVP, FLOT1, ADAM8, NDEL1, XPO6, RPS12, GPR141, LMNB1, KAT6A, TLR6, IL18R1, HK3, DGAT2, ELMO2, TRAPPC6A, SH3BP2, PLIN5, CANT1, TMEM88, ENTPD4, PIAS1, NADK, GNAI3, GLT1D1, ANXA11, EGLN1, S100A2, HCAR3, VASP, TSEN34, FLOT2, FCGR2B, TNFAIP3, TRIM8, TP53I11, ADCY3, PGS1, DHRSX, UNC13D, SLC15A4, PPP4R1, ZDHHC18, WWP2, IPMK, ZBED11, CD274, NIN, B3GNT8, KIAA1191, MCTP1, ATXN1, GBP2, CKAP4, IFITM2, ST3GAL4, MANSC1, KIF13A, PRG3, BCL3, FFAR3, PIM3

Column: 41598_2023_37606_MOESM7_ESM.xlsx-Tan-geneSymbol
Caption: Supplementary Information 7
Genes (113): THOC7, ZMAT2, XK, DEF6, NUP98, SCNM1, YIPF6, NTAN1, PITHD1, CDKN2C, GBF1, CISD2, ATP13A1, RNF182, TBCEL, TCEA1, SESN3, SAP30BP, MPC2, REXO2, EIF1B, CDK11B, ALDH5A1, STAU1, DENND1C, NUDT4, RPIA, SAFB2, APBB3, FECH, PCTP, AATF, TRAK2, CMAS, RAB6A, BNIP3L, SUDS3, MARF1, TENT5C, PLAU, STYXL1, RIOK3, FGFR1OP2, ARL6IP1, TSG101, LNX2, KLF9, FUNDC2, XAB2, TCEANC, SELENOK, XPO7, PPP1CB, JAZF1, C9orf40, DEAF1, MAP4K5, GRK2, RAB6C, TFRC, NFIA, BMP2K, VRK3, FAM20B, DAXX, ARHGEF37, OPTN, ABCB10, RNF14, CDC27, WDR26, RNF11, DAPK3, EIF1, COG4, CTNNAL1, YOD1, FOXO3, COA8, RGS10, KAT2B, GABARAPL2, ZDHHC2, POC1B, TMEM9B, GID4, MMGT1, C11orf58, RBX1, PGM2L1, UBQLN1, NCOA4, PSME4, RCOR3, CLIC2, ISG20L2, RFESD, PAGE2B, DNAJA4, BTF3, GCLC, ARL4A, LAMTOR5, DCTN4, PAGE2, MOSPD1, TERF2IP, VCF1, TECPR1, VAMP7, ATP6V1D, BPGM, FBXL4
